Paper: PMC7706212
Gene lists read by software from the paper's tables and supplementary files (Rummagene). Names were converted to human gene symbols, whatever the organism studied; row order is not kept.

Column: 12920_2020_824_MOESM6_ESM.xlsx-PrDSM_Synonymous_variants-GeneID
Caption: 520 unique synonymous variants were found in 47 endometrial cancer specimens. Of these, 10**6**  Additional file 6. Table S6 - PrDSM pathogenicity scores for synonymous variants
Genes (133): EGF, PMS1, FGFR1, MTOR, XRCC2, RET, NFE2L2, PTEN, KEAP1, SLIT2, HLA-F, GATA3, MAP2K1, ERBB4, CASP8, AMER1, PIK3R1, FGFR3, CCND1, NTRK2, SPP1, SEPTIN12, JAK2, RB1, AXIN2, C1QA, IFNAR2, SMARCB1, DCC, AKT2, PDGFRB, STAT1, SEPTIN9, APC, EPCAM, ENAH, STAT3, PMS2, CD80, JAK3, MSH3, SMAD2, WNT2, FAT4, NFKBIA, POLD1, BRIP1, HHLA2, CDH1, STAT2, NTRK1, RAD51C, BRCA1, ICOSLG, AKT3, FIP1L1, IRF9, SMARCA4, INPP4B, BMPR1A, MYH11, ROS1, HIF1A, BARD1, JAK1, NTRK3, ATM, IFNAR1, NBN, PALB2, FGFR4, MLH3, LTK, IFNGR1, LRP1B, PIK3CA, PTPRD, FGFR2, XRCC1, MET, EGFR, WNT2B, DDR2, NCOR1, IFI44, CCNE1, IRX1, BRAF, PIK3R3, TYK2, CHEK2, BRCA2, TGFBR2, MYC, ALK, TGFBR1, EML4, SMAD4, AFF2, HECW1, ACVR2A, KIF2B, MSH6, LMAN1, ARID1A, NOTCH1, PDGFRA, PTGS2, CTNNB1, SMAD3, MAP3K1, NRAS, KMT2C, MST1R, MLH1, KIT, ERBB2, STK11, RAD50, RUNX3, ABL1, INSRR, NF1, SP110, TP53, CDK4, VEGFC, SETD2, ABL2, CD276, IRF7, MUTYH, VEGFA

Column: 12920_2020_824_MOESM6_ESM.xlsx-PrDSM_Synonymous_variants-GeneName
Caption: 520 unique synonymous variants were found in 47 endometrial cancer specimens. Of these, 10**6**  Additional file 6. Table S6 - PrDSM pathogenicity scores for synonymous variants
Genes (131): PDGFRB, BRCA2, PTEN, MAP2K1, KIT, NF1, RAD51C, MST1R, NBN, AMER1, CTNNB1, CD276, EPCAM, TGFBR1, ICOSLG, IFNGR1, MLH3, ABL2, FGFR3, IFNAR2, TGFBR2, CDK4, PDGFRA, VEGFA, NFE2L2, RB1, RET, JAK3, MET, IRX1, IFI44, EGF, INPP4B, TP53, MYC, BRAF, MUTYH, NFKBIA, SMARCA4, WNT2, ROS1, BRIP1, IFNAR1, LRP1B, PIK3CA, RUNX3, NTRK1, STAT1, STK11, BARD1, CD80, PTPRD, NRAS, PMS1, ALK, LMAN1, C1QA, DCC, PIK3R1, JAK1, PTGS2, STAT3, LTK, ERBB4, MSH6, AKT2, FGFR2, IRF7, NOTCH1, FIP1L1, POLD1, TYK2, BMPR1A, PMS2, KIF2B, ATM, CHEK2, KMT2C, SP110, HHLA2, FAT4, ACVR2A, ABL1, STAT2, MTOR, MLH1, CDH1, EML4, RAD50, ARID1A, SMAD2, ERBB2, MAP3K1, CCNE1, XRCC1, SPP1, SMAD4, CASP8, PALB2, EGFR, CCND1, MSH3, MYH11, AFF2, DDR2, IRF9, AKT3, JAK2, NTRK3, HECW1, GATA3, ENAH, KEAP1, SETD2, HLA-F, HIF1A, FGFR1, XRCC2, SMARCB1, BRCA1, INSRR, VEGFC, SMAD3, SLIT2, FGFR4, APC, AXIN2, NCOR1, NTRK2, PIK3R3, WNT2B

Column: 12920_2020_824_MOESM5_ESM.xlsx-Sheet1-gene
Caption: PIK3CA SNVs was significantly higher for EAC compared with USC and the frequency of TP**5**  Additional file 5. Table S5 - Filtered somatic variants identified in each sample with annotative data
Genes (148): NFE2L2, BRAF, KRAS, PDGFRB, MAP3K1, NTRK3, RICTOR, RUNX3, PIK3CA, AKT3, VTCN1, GATA3, NBN, EML4, DDR2, STAT3, PTPRD, NTRK2, MYC, BRCA1, WNT2, RAD51C, MET, JAK3, CDK6, ENAH, FGFR1, ALK, FGFR3, JAK2, APC, KEAP1, CCND1, ABL1, STAT1, PIK3R1, MTOR, BRIP1, AFF2, SMAD3, SMAD4, STAT2, BARD1, MSH3, FGFR2, NCOR1, HECW1, AMER1, ROS1, RPL22, MSH2, LRP1B, RET, HLA-F, ERBB2, ICOSLG, HHLA2, STK11, CD274, SEPTIN10, NF1, KMT2C, SEPTIN12, AXIN2, IFNAR1, MAP2K1, EGF, SLIT2, IRF7, NRAS, MLH1, AKT2, ABL2, JAK1, PTEN, POLD1, PMS2, SMARCA4, CTNNB1, INSRR, SCG5, IFI44, INPP4B, SEPTIN1, NFKBIA, TYK2, IFNGR1, HIF1A, PALB2, IRX1, PDGFRA, SMARCB1, RB1, PIK3R3, CD86, TGFBR1, SETD2, CHEK2, KIF5B, EGFR, KIT, CASP8, ERBB4, TGFBR2, RAD50, KIF2B, MSH6, XRCC1, LMAN1, ACVR2A, FAT4, LTK, IRF9, ATM, SMAD2, CD276, TBX3, IFNAR2, TP53, VEGFC, SP110, PMS1, C1QA, SPP1, FBXW7, MST1R, PTGS2, MYH11, KLF5, MLH3, MUTYH, FGFR4, BMPR1A, NOTCH1, CCNE1, CD80, MUC1, PDCD1LG2, BRCA2, CDH1, DCC, MRE11, NTRK1, SEPTIN9, DDR1, ARID1A, BCL2, EPCAM

Column: 12920_2020_824_MOESM7_ESM.xlsx-Sheet1-gene
Caption: 203 unique insertion/deletion variants were identified (Additional file **7**)  Additional file 7. Table S7 - Insertion/deletion variants identified in each sample
Genes (70): JAK3, FGFR1, PDGFRB, HIF1A, MLH3, FGFR4, PTPRD, ARID1A, AKT3, LTK, PIK3CA, RAD51C, NTRK1, ACVR2A, PMS2, GATA3, PALB2, RB1, FGFR3, CASP8, STAT3, ENAH, RPL22, BRCA1, MSH3, MYC, KIF5B, JAK2, CD276, SP110, MSH2, KIT, EPCAM, INPP4B, MUTYH, APC, TYK2, ABL2, SLIT2, IFNGR1, ATM, STAT1, EML4, PIK3R1, MUC1, WNT2, IRX1, RAD50, POLD1, SMARCA4, HECW1, TBX3, LRP1B, IRF7, KMT2C, LMAN1, STK11, ERBB4, FAT4, XRCC1, MYH11, PTEN, FGFR2, TP53, NF1, SETD2, MAP3K1, NOTCH1, HHLA2, IFI44
